Paper: PMC12429710
Gene lists read by software from the paper's tables and supplementary files (Rummagene). Names were converted to human gene symbols, whatever the organism studied; row order is not kept.

Column: iovs-66-12-24_s001.pdf-3-Unnamed_1; iovs-66-12-24_s001.pdf-4-Unnamed_1; iovs-66-12-24_s001.pdf-5-Unnamed_1; iovs-66-12-24_s001.pdf-6-Unnamed_1
Genes (17): ACE ADRB1 ADRB2 CACNA1C CACNA1D CACNA1H CACNA1I CACNB2 CACNB3 CACNB4 CPT1A CPT2 NR3C2 PPARG SCNN1A SCNN1D SLC12A3

Column: iovs-66-12-24_s001.pdf-13-Antibodies
Genes (7): BAX GPX4 HMOX1 OTX2 SLC12A3 SLC7A11 TJP1
